Paper: PMC13625921 (part 2 of 2)
Gene lists read by software from the paper's tables and supplementary files (Rummagene). Names were converted to human gene symbols, whatever the organism studied; row order is not kept.

Column: ADVS-9999-e77996-s006.xlsx-Supplementary_Table_S2-2-Unnamed_6
Genes (591): ABCF1 ABCF2 ACACA ACACB ACAD11 ACAT1 ACLY ACTB ACTN1 ACTR2 ACTR3 AGK AIFM1 ALDOA ALG1 ALG13 ALKBH4 ALYREF ANAPC10 ANKFY1 ANP32B ANXA2 ARAF ARF1 ARF4 ARL1 ARPC2 ARPC4 ASNS ATAD3A ATP1A1 ATP2A2 ATP5F1A ATP5F1B ATP5F1C ATP5MG ATXN10 BCAS2 BCLAF1 BOLA2B BSG BYSL C1QBP C4A CAD CALML5 CAMSAP3 CANX CAPZA1 CAPZB CASP14 CAT CBS CCDC88A CCT2 CCT5 CCT6A CCT8 CDK2 CDK4 CFAP57 CFL1 CHCHD3 CHERP CKAP5 CLASP2 CLNS1A CLTC CMBL CNN3 COPB1 CORO1C COX15 COXFA4 CRKL CRTC3 CSNK2A2 CSNK2B CSRP2 CSTB CTPS1 CTPS2 CWF19L2 DAP3 DARS1 DCD DCUN1D5 DDB1 DDX21 DDX39B DDX3X DDX5 DDX59 DDX6 DECR2 DEK DHCR24 DHX15 DHX30 DHX9 DLAT DNAJA1 DNAJA2 DNAJC10 DPM1 DSC1 DSG1 DSP DSTYK DUSP11 DYNC1H1 DYNLL1 E2F7 ECH1 EDC3 EEF1B2 EEF1D EEF1E1 EEF1G EEF2 EIF2S3 EIF3B EIF3CL EIF3F EIF3G EIF3K EIF3M EIF4A3 EIF4G1 ELAVL1 ELOB EMD ENAH ENO1 EPRS1 ERH EWSR1 EXOSC7 FABP5 FAF2 FAM120A FARSA FARSB FASN FBL FHL1 FLNA FMR1 FNTA FRYL G3BP2 GALK1 GAPDH GAR1 GCLM GCN1 GGCT GIGYF1 GIGYF2 GLUD1 GNAS GNL3 GOLGA3 GPC4 GPX4 GSPT1 GTF2I H1-3 H2AC19 H2AZ1 H2BC11 H3-3A H3-7 H3C13 H4C11 HACD3 HADHA HAT1 HDAC1 HDX HEATR1 HERC5 HIGD2A HLA-C HNRNPA1 HNRNPA2B1 HNRNPA3 HNRNPC HNRNPD HNRNPDL HNRNPF HNRNPH1 HNRNPH2 HNRNPH3 HNRNPK HNRNPL HNRNPM HNRNPR HNRNPU HNRNPUL2 HPRT1 HSP90AA1 HSP90AB1 HSPA1B HSPA5 HSPA8 HSPA9 HSPD1 HSPH1 IBA57 IGF2BP1 IGF2BP3 ILF2 ILF3 ILKAP IMMT IPO5 IPO8 IPO9 IRAK1 IRS4 ISOC2 IVNS1ABP JUP KARS1 KHDRBS1 KHSRP KIF11 KLHL9 KPNA2 KPRP KRT1 KRT10 KRT14 KRT2 KRT78 KRT9 LAGE3 LANCL2 LARP1 LBR LDHA LDHB LENG9 LGALS7B LIMA1 LMNA LMNB1 LMNB2 LRPPRC LRRC40 LRRC47 LSM12 LSM14A LYZ MAGED2 MAP1B MAP3K7 MAPK1 MAPK9 MAT2A MATR3 MAX MCCC1 MCCC2 MCM3 MGA MKRN2 MOB1B MOB2 MPDU1 MRPS23 MTA1 MTAP MTHFD1 MTHFD1L MTHFD2 MTPN MYH9 MYL12A MYL6 MYO1C MYO6 NAP1L1 NCBP1 NCBP2 NIP7 NKAP NME1-NME2 NONO NOTCH2 NPM1 NT5DC2 NTPCR NUBP2 NUCLEOLIN NUDT16L1 NUP155 NUP188 NUP214 NUP93 OAT OBI1 ODR4 OGT OTUD4 PA2G4 PABPC1 PABPC4 PAICS PARP1 PBDC1 PC PCBP1 PCBP2 PCCA PCCB PCMT1 PDCD2L PDCD6IP PDLIM5 PDLIM7 PDS5A PEF1 PFDN2 PFKFB3 PGAM5 PHB1 PHB2 PHF5A PHGDH PHKA1 PHKB PHKG2 PI4KA PIP PITHD1 PKM PKP2 PLS3 POLR2G PPA1 PPM1B PPP1CA PPP2R2A PPP6C PPP6R3 PRDX1 PRDX2 PRDX4 PRDX5 PRDX6 PRKACA PRKAR1A PRKDC PRMT1 PRMT5 PRPF19 PRPF31 PRPF8 PRPS1 PRRC2B PSMA3 PSMA4 PSMA7 PSMB1 PSMB3 PSMC3 PSMC4 PSMC6 PSMD11 PSMD12 PSMD13 PSMD3 PSMD6 PSMD8 PSME1 PSME3 PSPC1 PTBP1 PTGES3 PUF60 QKI QPCT QPCTL RACK1 RARS1 RBBP4 RBM10 RBM14 RBM17 RBM25 RBMX RCC1 RCC2 RCN2 RCOR1 RFC3 RFC4 RHOG RIBC2 RIOK1 RNF25 RPL10 RPL10A RPL11 RPL12 RPL13 RPL13A RPL15 RPL17 RPL18 RPL22 RPL23 RPL23A RPL24 RPL26 RPL27A RPL3 RPL30 RPL31 RPL35 RPL35A RPL36 RPL38 RPL39 RPL5 RPL7 RPL7A RPL8 RPL9 RPLP1 RPLP2 RPN1 RPS10 RPS11 RPS12 RPS13 RPS14 RPS15 RPS15A RPS16 RPS18 RPS2 RPS20 RPS23 RPS24 RPS25 RPS26 RPS27 RPS27A RPS27L RPS28 RPS3 RPS3A RPS4X RPS5 RPS6 RPS7 RPS8 RPS9 RPSA RRBP1 RRM1 RTCB RTRAF RUFY1 RUVBL1 S100A8 SAAL1 SCAMP3 SCO1 SCO2 SDF4 SDHA SDHB SEC23A SEC24C SEC61B SERBP1 SERPINB12 SERPINB3 SF1 SF3A1 SF3B1 SF3B2 SF3B3 SF3B5 SFXN1 SFXN4 SKI SKP1 SLC16A1 SLC25A1 SLC25A11 SLC25A13 SLC25A22 SLC25A3 SLC25A4 SLC25A5 SLC27A4 SLC3A2 SLC7A5 SMC1A SMC6 SNAP29 SNRNP200 SNRPA1 SNRPB SNRPD1 SNRPD2 SNRPD3 SNRPE SNRPF SNW1 SPINDOC SPTAN1 SPTBN1 SPTBN2 SPTLC1 SRP68 SRSF1 SRSF7 SSR1 SSR3 SSR4 SSRP1 STK38 STK38L STRAP STT3A SYNCRIP TAB3 TAGLN2 TASOR2 TCP1 TELO2 TET2 THRAP3 TIMM50 TMEM33 TMPO TNRC6A TOMM22 TOP2A TPR TRA2A TRIM21 TRIP13 TRMT112 TSLIG3A TSLIG3B TUBA1B TUBA1C TUBB TUBB2A TUBB2B TUBB6 TUBB8 TUFM TXLNA TXN TXNDC12 UBAP2 UBAP2L UBE2O UPF1 UQCRC2 USP10 USP15 USP24 VBP1 VCP VDAC2 WARS1 WDR26 WDR5 WDR77 XPO1 XRCC5 XRCC6 YBX3 YME1L1 YRDC YWHAQ YWHAZ ZC3HAV1L ZMYM6 ZNF106 ZNF24 ZNF366

Column: ADVS-9999-e77996-s006.xlsx-Supplementary_Table_S2-3-Unnamed_3
Genes (881): ABCF1 ACACA ACACB ACAD11 ACAT1 ACLY ACTB ACTN1 ACTR1A ACTR2 ACTR3 ADAR ADISSP ADSS2 AGK AGO2 AHCY AHNAK AIFM1 AKAP8 AKAP8L ALDH1B1 ALG1 ALG13 ALKBH4 ALKBH5 ALYREF AMMECR1L ANAPC10 ANP32B ANXA2 ARAF ARF1 ARF4 ARG1 ARGLU1 ARL1 ARMCX3 ARPC2 ARPC5L ASNS ATAD3A ATP1A1 ATP2A2 ATP5F1A ATP5F1B ATP5F1C ATP5ME ATP6V1A ATXN10 ATXN2L BAG5 BCAS2 BCL2L2-PABPN1 BCLAF1 BLMH BLVRB BOLA2B BOP1 BPNT1 BSG BTF3 BUB3 BUD23 BYSL C1QBP C1orf167 C1orf35 CACYBP CAD CALML5 CAMSAP3 CANX CAPRIN1 CAPZA1 CAPZB CARM1 CARS1 CASP14 CBS CBX3 CCAR1 CCDC88A CCDC88C CCT2 CCT5 CCT6A CCT8 CDC20 CDK2 CDK4 CDK5RAP1 CDKN2A CELF4 CFAP20 CFL1 CGGBP1 CHCHD3 CHERP CHMP1A CHORDC1 CIAPIN1 CIRBP CISD1 CKMT1B CLASP2 CLNS1A CLPX CLTC CMBL CNBP CNN2 CNN3 CNOT1 COASY COPB1 CORO1C COX6C COXFA4 CPA4 CPNE3 CPOX CPSF1 CRKL CRNKL1 CSNK1D CSNK2B CSRP2 CSTA CSTB CTNND1 CTPS1 CTPS2 CUL2 CUL7 CWF19L2 CYC1 DARS1 DBN1 DCD DCTPP1 DCUN1D5 DDB1 DDOST DDX1 DDX21 DDX23 DDX39B DDX3X DDX41 DDX5 DDX52 DDX59 DDX6 DECR2 DEFA1B DEK DHCR24 DHX15 DHX30 DHX35 DHX36 DHX9 DIAPH3 DIMT1 DLAT DNAAF5 DNAJA1 DNAJA2 DNAJB6 DNAJC10 DNAJC2 DNAJC7 DNAJC9 DPM1 DRG1 DRP2 DSC1 DSG1 DSP DSTN DSTYK DUSP11 DUT DYNC1H1 DYNLL1 ECH1 ECPAS EDARADD EEF1B2 EEF1D EEF1E1 EEF1G EEF2 EI24 EIF2S3 EIF3B EIF3G EIF4A3 EIF4E EIF4E2 EIF4G1 EIF6 ELAVL1 ELOB ELOC ELP1 ELP4 EMD ENAH ENO1 EPRS1 ERH ERI3 EWSR1 EXOSC10 EXOSC3 EXOSC6 EXOSC7 EXOSC9 FABP5 FAM120A FAM133A FANCI FARSA FARSB FASN FBL FBXO21 FBXW11 FHL1 FLAD1 FLNA FLNB FMR1 FN3KRP FNTA FOXRED1 FRYL FTO G3BP2 G6PD GALK1 GAPDH GAR1 GARS1 GCAT GCLM GCN1 GEMIN5 GFPT1 GGCT GIGYF1 GIGYF2 GLUD1 GNAS GNB1L GNL3 GNL3L GNPAT GOLGA3 GPC4 GPX1 GPX4 GSDMA GSE1 GSPT1 GSTM1 GTF2I GTPBP4 H1-3 H2AC19 H2AZ1 H2BC11 H3-3A H4C11 HACD3 HADHA HADHB HAGH HAT1 HCFC1 HDAC1 HDAC10 HDAC2 HDHD3 HDX HEATR3 HELZ HERC5 HGH1 HIGD2A HLCS HMG20A HMGCL HNRNPA0 HNRNPA1 HNRNPA2B1 HNRNPA3 HNRNPC HNRNPD HNRNPDL HNRNPF HNRNPH1 HNRNPH2 HNRNPH3 HNRNPK HNRNPL HNRNPLL HNRNPM HNRNPR HNRNPU HNRNPUL2 HOXA5 HPRT1 HSD17B10 HSDL2 HSP90AA1 HSP90AB1 HSPA14 HSPA1B HSPA5 HSPA8 HSPA9 HSPB1 HSPBP1 HSPD1 HSPH1 IBA57 IGF2BP1 IGF2BP3 IKBKB ILF2 ILF3 ILKAP IMMT IMPDH2 INPP4A IPO5 IPO7 IPO9 IRAK1 IRS4 ISOC1 ISOC2 IVNS1ABP JCHAIN JPT2 JUP KARS1 KCTD5 KCTD6 KDM1A KHDRBS1 KHSRP KIF11 KLHDC10 KLHL13 KLHL9 KPLCE KPNA2 KPNA3 KPRP KRT1 KRT10 KRT14 KRT2 KRT6B KRT78 KRT9 LAMP2 LANCL1 LANCL2 LARP1 LARP4 LARP4B LAS1L LBR LDHA LDHB LENG9 LETMD1 LIMA1 LIN7A LMNA LMNB1 LMNB2 LPA LRPPRC LRRC40 LRRC47 LRRC59 LSM12 LSM14A LUC7L3 LYPLAL1 LYZ MAD2L1 MAP1B MAP2K4 MAP3K7 MAP4 MAPK9 MAT2A MATR3 MAZ MCCC1 MCCC2 MCM3 MCMBP MCTS1 METTL2B MGA MGST3 MID1IP1 MIF MKRN2 MOB1B MOCS2 MPDU1 MPG MRPL39 MRPL4 MRPL50 MRPS2 MRPS27 MSH2 MTA1 MTAP MTHFD1 MTHFD1L MVD MYBBP1A MYH10 MYH9 MYL12A MYL6 MYO1B MYO1C MYO1D NACA NANP NAP1L1 NAT10 NAXE NCBP1 NCKAP1 NEK9 NELFB NIP7 NKAP NME1-NME2 NMNAT1 NOC4L NONO NOP2 NPM1 NSUN4 NT5DC2 NTPCR NUBP2 NUCLEOLIN NUDC NUDT16L1 NUP155 NUP214 NUP62 NUP93 NUP98 OAT OBI1 ODR4 OGT OSBP2 OSGEP OSTC OTUD4 PA2G4 PABPC1 PABPC4 PAICS PALLD PALS2 PAPSS1 PARK7 PARP1 PAXX PBDC1 PC PCBP1 PCBP2 PCCA PCCB PCMT1 PDCD2L PDCD6 PDCD6IP PDHA1 PDIA6 PDLIM5 PDLIM7 PDXK PEF1 PEPD PFAS PFDN2 PFKFB3 PFN2 PGAM5 PGLS PGP PHB1 PHB2 PHF5A PHF6 PHGDH PHKA1 PIP PITHD1 PKM PKP2 PLPBP PLS3 PM20D2 PMPCB POLDIP3 POLR1C POLR2B POLR2G POLR2K POTEF PPA1 PPHLN1 PPIL1 PPIL2 PPM1A PPM1B PPP1CA PPP2R2A PPP6C PPP6R3 PRADC1 PRC1 PRDX1 PRDX2 PRDX4 PRDX5 PRDX6 PRIM2 PRKACA PRKAR1A PRKDC PRMT1 PRMT3 PRMT5 PROSER2 PRPF19 PRPF31 PRPF40A PRPF8 PRPS1 PRPSAP2 PRRC2B PRRC2C PRSS3 PSMA3 PSMA4 PSMA7 PSMB1 PSMB3 PSMB5 PSMC3 PSMC4 PSMD11 PSMD12 PSMD13 PSME1 PSME2 PSME3 PSPC1 PTBP1 PTER PTGES3 PTPN11 PUF60 PUM1 QKI QPCT RAB13 RAB14 RACK1 RAE1 RAN RARS1 RAVER1 RBBP4 RBM10 RBM14 RBM17 RBM22 RBM25 RBMX RCC1 RCC2 RCN2 RCOR1 RECQL RER1 RFC2 RFC4 RIBC2 RIOK1 RNF114 RNF138 RNPEP ROCK1 RPIA RPL10 RPL10A RPL11 RPL12 RPL13 RPL13A RPL15 RPL17 RPL18 RPL19 RPL22 RPL23 RPL23A RPL24 RPL26 RPL27A RPL28 RPL3 RPL30 RPL31 RPL32 RPL34 RPL35 RPL35A RPL36 RPL37A RPL38 RPL39 RPL5 RPL7 RPL7A RPL8 RPL9 RPLP1 RPLP2 RPN1 RPP30 RPS10 RPS11 RPS12 RPS13 RPS14 RPS15A RPS16 RPS18 RPS2 RPS20 RPS21 RPS23 RPS24 RPS25 RPS26 RPS27 RPS27A RPS27L RPS28 RPS3 RPS3A RPS4X RPS5 RPS6 RPS7 RPS8 RPS9 RPSA RRBP1 RRM1 RTCB RTF2 RTRAF RUFY1 RUVBL1 RUVBL2 S100A14 S100A7 S100A8 SAAL1 SAFB2 SCO1 SCO2 SCRIB SDHA SDHB SEC16A SEC23A SEC24A SEC24C SEC61A1 SEC61B SERBP1 SERPINA10 SERPINB12 SERPINB3 SETSIP SF1 SF3A1 SF3B1 SF3B2 SF3B3 SF3B6 SFXN1 SFXN4 SGPL1 SH3GL1 SHC1 SIGMAR1 SIRT5 SKI SKP1 SLC16A1 SLC25A1 SLC25A11 SLC25A13 SLC25A3 SLC25A4 SLC25A5 SLC27A4 SLC3A2 SMARCC2 SMC1A SMC4 SMNDC1 SNRNP200 SNRNP70 SNRPA1 SNRPB SNRPC SNRPD1 SNRPD2 SNRPD3 SNRPE SNRPF SNU13 SNW1 SPINDOC SPNS1 SPRR2G SPTAN1 SPTBN1 SPTLC1 SRP68 SRP9 SRPRB SRRM1 SRSF1 SRSF10 SRSF11 SRSF3 SRSF7 SRSF9 SSB SSBP1 SSR1 SSR3 STAT3 STEEP1 STK38 STK38L STOML2 STRAP STT3A SYNCRIP TAF15 TAF9 TAGLN2 TARDBP TARS2 TBC1D15 TBC1D4 TBL3 TCEAL4 TCP1 TELO2 TEX14 TFB2M TFIP11 THOC2 THRAP3 TIGAR TIMM13 TIMM23 TIMM50 TIPRL TMA16 TMEM126A TMEM33 TMPO TNPO1 TNRC6A TOP1 TP53 TPM3 TPR TRA2A TRAP1 TRIM14 TRIM21 TRIM33 TRIM65 TRIP12 TRIP13 TRMT112 TSLIG3A TSLIG3B TTC4 TUBA1B TUBA1C TUBB TUBB2B TUBB6 TUBG1 TUBGCP2 TUFM TXLNA TXN TXNDC12 TXNDC5 U2AF2 UBA1 UBA6 UBAP2 UBAP2L UBE2D3 UBE2L3 UBE2L6 UBE2O UBXN1 UCK2 UNC45A UPF1 UQCC5 UQCRC1 UQCRC2 USP10 USP15 USP24 UTP14A UTP4 VBP1 VCP VPS37B WARS1 WDR18 WDR26 WDR3 WDR45B WDR5 WDR73 WDR77 XPO1 XRCC5 XRCC6 YBX1 YBX3 YME1L1 YRDC YWHAQ YWHAZ ZC3H14 ZC3HAV1L ZMYM6 ZNF106 ZNF24 ZNF598

Column: ADVS-9999-e77996-s006.xlsx-Supplementary_Table_S2-3-Unnamed_6
Genes (877): ABCF1 ABCF2 ACACA ACACB ACAD11 ACAT1 ACLY ACTB ACTN1 ACTR1A ACTR2 ACTR3 ADAR ADD1 ADSS2 AGAP3 AGK AGO2 AHCY AHNAK AIFM1 AIP AKAP11 AKAP8 AKAP8L ALDH7A1 ALDOA ALG13 ALKBH4 ALKBH5 ALOX12B ALYREF AMMECR1L ANAPC10 ANLN ANP32B ANXA2 AP2B1 AQR ARAF ARF1 ARF4 ARG1 ARGLU1 ARL1 ARMCX3 ARPC2 ARPC4 ARPC5 ARPC5L ATAD3A ATP1A1 ATP2A2 ATP5F1A ATP5F1B ATP5F1C ATP5MG ATP6V1A ATXN2L BCAS2 BCL2L2-PABPN1 BCLAF1 BLMH BOLA2B BPNT1 BSG BTF3 BUB3 BUD23 BYSL C1QBP C1orf35 C3 C8orf33 CACYBP CAD CALML5 CAMSAP3 CANX CAPRIN1 CAPZA1 CAPZB CARM1 CARS1 CASP14 CAT CBS CBX3 CCDC88A CCDC88C CCS CCT2 CCT5 CCT6A CCT8 CDC20 CDK2 CDK4 CDKN2A CEP170 CFAP20 CFL1 CGGBP1 CHCHD3 CHERP CHLSN CHORDC1 CIAPIN1 CIRBP CISD1 CISD2 CKAP4 CKAP5 CKB CKMT1B CLNS1A CLPTM1L CLPX CLTC CMBL CMC4 CNBP CNN2 CNN3 COASY CORO1C COX6C COXFA4 CPA4 CPNE3 CPOX CRKL CSNK1D CSNK2B CSRP2 CSTA CSTB CTNND1 CTPS1 CTPS2 CTSD CUL2 CUL7 CWF19L2 DARS1 DBN1 DCD DCTN2 DCTPP1 DCUN1D5 DDB1 DDOST DDX1 DDX20 DDX21 DDX23 DDX39B DDX3X DDX41 DDX46 DDX5 DDX52 DDX59 DDX6 DECR2 DEK DFFA DHCR24 DHX15 DHX30 DHX35 DHX9 DIAPH3 DIMT1 DLAT DNAJA1 DNAJA2 DNAJA3 DNAJB6 DNAJC10 DNAJC19 DNAJC7 DNAJC9 DPM1 DSC1 DSG1 DSP DSTYK DUSP11 DUT DYNC1H1 DYNLL1 E2F7 ECH1 EEF1B2 EEF1D EEF1G EEF2 EIF3B EIF3CL EIF3D EIF3G EIF4A3 EIF4E EIF4E2 EIF4G1 EIF6 ELAVL1 ELOB ELOC ELP1 EMD ENAH ENO1 EPRS1 ERH ERI3 ESS2 ESYT1 EWSR1 EXOSC3 EXOSC5 EXOSC6 EXOSC7 EXOSC9 FABP5 FAM120A FAM133A FARSA FARSB FASN FBL FBXW11 FECH FHL1 FLNA FLNB FMR1 FN3KRP FOXRED1 FRYL G3BP1 G6PD GALK1 GAPDH GAR1 GCAT GCLM GCN1 GDAP1 GFPT1 GGCT GIGYF1 GIGYF2 GNAS GNB1L GNL3 GNL3L GPC4 GPX1 GPX4 GSDMA GSPT1 GTF2I GTPBP4 H1-3 H2AC19 H2AZ1 H2BC11 H3-3A H4C11 HACD3 HADHA HADHB HAGH HAT1 HCFC1 HDAC1 HDAC2 HDHD3 HDX HEATR3 HELZ HLCS HNRNPA0 HNRNPA1 HNRNPA2B1 HNRNPA3 HNRNPC HNRNPD HNRNPDL HNRNPF HNRNPH1 HNRNPH2 HNRNPH3 HNRNPK HNRNPL HNRNPLL HNRNPM HNRNPR HNRNPU HNRNPUL2 HPRT1 HSD17B10 HSDL2 HSP90AA1 HSP90AB1 HSPA1B HSPA5 HSPA8 HSPA9 HSPB1 HSPBP1 HSPD1 HSPH1 IBA57 IGF2BP1 IGF2BP3 IKBKB ILF2 ILF3 ILKAP IMMT IMPDH2 IPO5 IPO7 IPO8 IRAK1 IRS4 ISOC1 ISOC2 ITPK1 IVNS1ABP JCHAIN JPT2 JUP KARS1 KDM1A KHDRBS1 KHSRP KIF11 KLHDC10 KLHL13 KLHL9 KPLCE KPNA2 KPNA3 KPRP KRT1 KRT10 KRT14 KRT2 KRT6B KRT78 KRT9 LAMP2 LANCL1 LANCL2 LARP1 LAS1L LBR LDHB LENG9 LETMD1 LGALS7B LIMA1 LIN28B LIN7A LMNA LMNB1 LMNB2 LPA LRPPRC LRRC40 LRRC47 LRRC59 LSM12 LSM14A LUC7L3 LYPLAL1 LYZ MAD2L1 MAGED2 MAP1B MAP2K4 MAP3K7 MAP4 MAT2A MATR3 MAZ MCCC1 MCCC2 MCM3 MCMBP MCTS1 MGA MIF MKRN2 MOB2 MPDU1 MPG MRM3 MRPL39 MRPL4 MRPL50 MRPS23 MRPS27 MSH2 MT-CO2 MTAP MTHFD1 MTHFD1L MTPN MYBBP1A MYH9 MYL12A MYL6 MYO1B MYO1C MYO1D MYO6 NACA NAP1L1 NAP1L4 NAXE NCBP1 NCBP2 NCDN NDUFS3 NEK9 NELFB NHERF2 NKAP NKRF NME1-NME2 NONO NOP2 NOTCH2 NPM1 NRDC NSUN4 NT5DC2 NTPCR NUBP2 NUCLEOLIN NUDC NUDT16L1 NUP153 NUP155 NUP188 NUP214 NUP88 NUP93 NUP98 OAT OBI1 ODR4 OGT OSTC OTUD4 PABPC1 PABPC4 PAICS PALLD PALS2 PARK7 PARP1 PBDC1 PC PCBP1 PCBP2 PCCA PCCB PCMT1 PDCD2L PDCD6 PDCD6IP PDE12 PDHA1 PDIA6 PDLIM5 PDLIM7 PEF1 PEPD PEX11B PFAS PFDN1 PFDN2 PFKFB3 PFN2 PGAM5 PGLS PGP PHB1 PHB2 PHF5A PHGDH PHKA1 PHKB PHKG2 PI4KA PIP PITHD1 PKM PKP2 PLPBP PLS3 PM20D2 PML PMPCB PNKD POLDIP3 POLR1C POLR2B POLR2G POLR2K PPA1 PPA2 PPAT PPHLN1 PPIL2 PPM1A PPM1B PPME1 PPP1CA PRDX1 PRDX2 PRDX3 PRDX4 PRDX6 PRKACA PRKAR1A PRKDC PRMT1 PRMT3 PRMT5 PRPF19 PRPF31 PRPF38B PRPF40A PRPF6 PRPF8 PRPS1 PRPSAP2 PRRC2B PRRC2C PRSS3 PSMA3 PSMA4 PSMA6 PSMA7 PSMB1 PSMB3 PSMB5 PSMC3 PSMD11 PSMD12 PSMD13 PSMD14 PSMD3 PSMD8 PSME1 PSME2 PSME3 PSPC1 PTBP1 PTER PTGES3 PTPN11 PUF60 PUM1 QKI QPCT QPCTL RAB13 RAB14 RACK1 RAD50 RAE1 RAN RANGAP1 RARS1 RAVER1 RBBP4 RBBP6 RBM10 RBM14 RBM17 RBM22 RBM25 RBMX RCC1 RCC2 RCN2 RCOR1 RECQL RER1 RFC2 RFC3 RFC4 RHOG RIOK1 RNF138 RNF25 RNPEP ROCK1 RPA1 RPL10 RPL10A RPL11 RPL12 RPL13 RPL13A RPL15 RPL17 RPL18 RPL19 RPL22 RPL23 RPL23A RPL24 RPL26 RPL27A RPL28 RPL29 RPL3 RPL30 RPL31 RPL32 RPL34 RPL35 RPL35A RPL36 RPL37A RPL38 RPL39 RPL5 RPL7 RPL7A RPL8 RPL9 RPLP1 RPLP2 RPN1 RPP30 RPRD1A RPS10 RPS11 RPS12 RPS13 RPS14 RPS15A RPS16 RPS18 RPS2 RPS20 RPS21 RPS23 RPS24 RPS25 RPS26 RPS27 RPS27A RPS27L RPS28 RPS3 RPS3A RPS4X RPS5 RPS6 RPS7 RPS8 RPS9 RPSA RRBP1 RRM1 RRP15 RTCA RTCB RTF2 RTKN RTRAF RUVBL1 RUVBL2 RWDD2B S100A14 S100A7 S100A8 SAFB2 SCAMP3 SCGB1D2 SCRIB SDHA SDHB SEC16A SEC23A SEC24A SEC24C SEC61A1 SEC61B SERBP1 SERPINA10 SERPINB12 SERPINB3 SERPINB6 SETSIP SF1 SF3A1 SF3B1 SF3B2 SF3B3 SF3B5 SF3B6 SFSWAP SFXN1 SGPL1 SH3GL1 SHC1 SIGMAR1 SIRT5 SKI SKP1 SLC16A1 SLC25A1 SLC25A11 SLC25A13 SLC25A22 SLC25A3 SLC25A4 SLC25A5 SLC27A4 SLC3A2 SLC7A5 SLIRP SMC6 SMNDC1 SNAP29 SNRNP200 SNRNP70 SNRPA1 SNRPB SNRPC SNRPD1 SNRPD2 SNRPD3 SNRPE SNRPF SNU13 SNW1 SPINDOC SPRR2G SPTAN1 SPTBN1 SPTLC1 SREK1 SRP68 SRP9 SRPRA SRPRB SRRM1 SRSF1 SRSF11 SRSF3 SRSF7 SRSF9 SSBP1 SSR1 SSR3 SSR4 STAT3 STEEP1 STIP1 STK38 STK38L STOML2 STRAP SYNCRIP TAB2 TAF15 TAF9 TAGLN2 TARDBP TBC1D15 TBL3 TCEAL4 TCP1 TDP2 TELO2 TET2 TEX14 TFB2M TFIP11 THOC2 THRAP3 TIGAR TIMM23 TK1 TKT TMEM33 TMEM97 TMPO TNRC6A TOE1 TOMM22 TOP1 TP53 TPM3 TPR TRA2A TRAP1 TRIM21 TRIM33 TRIM65 TRIP13 TRMT112 TSLIG3A TSLIG3B TTC4 TUBA1B TUBA1C TUBB TUBB2A TUBB2B TUBB6 TUBG1 TUFM TXLNA TXN TXNDC12 TXNDC5 U2AF1 U2AF2 UBA1 UBA6 UBAP2L UBE2D3 UBE2L6 UBXN1 UCK2 UMPS UNC45A UPF1 UQCC5 UQCRC2 USP10 USP15 USP24 UTP4 VBP1 VCP VDAC2 VDAC3 WDR3 WDR36 WDR45B WDR73 WDR77 WDR83 XPO1 XRCC5 XRCC6 YBX1 YBX3 YME1L1 YRDC YWHAH YWHAQ YWHAZ ZC3H14 ZC3HAV1L ZCCHC17 ZDBF2 ZMYM6 ZNF106 ZNF207 ZNF326 ZNF598
